Paper: PMC8238406
Gene lists read by software from the paper's tables and supplementary files (Rummagene). Names were converted to human gene symbols, whatever the organism studied; row order is not kept.

Column: Data_Sheet_1.XLSX-Supplemental_Table_S1-names_log_rank_p; Data_Sheet_1.XLSX-Supplemental_Table_S1-log_rank_p
Caption: significantly associated with poor overall survival outcomes according to log-rank test (p < 0.05; **Supplemental Table 1**)  Click here for additional data file
Genes (197): DPYSL4, RBPJ, DDIT4, PCK1, HDLBP, PPARGC1A, GAPDH, IL6, MT2A, CA12, SIAH2, TPD52, BNIP3L, STC2, TGM2, GBE1, NCAN, LDHA, CHST3, PPP1R15A, LDHC, PPP1R3C, EFNA1, STBD1, SDC3, IGFBP3, DUSP1, AK4, NDST1, PLAUR, JUN, WSB1, DCN, CASP6, KLHL24, MIF, TNFAIP3, PKLR, ERRFI1, BTG1, EFNA3, BCAN, P4HA2, UGP2, ERO1A, ENO2, KDELR3, GAPDHS, SLC6A6, PKP1, EDN2, LARGE1, CCNG2, FOSL2, EXT1, NDRG1, AKAP12, SDC2, ALDOB, FBP1, FOS, HSPA5, CHST2, INHA, TMEM45A, CSRP2, GPC4, HACL2, PGAM2, CDKN1C, GAA, ATF3, GLRX, PLIN2, TPI1, NFIL3, VHL, AMPD3, CDKN1B, CITED2, VLDLR, LALBA, NAGK, SRPX, ANKZF1, CAVIN3, PGF, NR3C1, CAV1, FAM162A, PDK1, TPBG, ALDOA, ZFP36, FOXO3, RORA, PRKCA, KLF7, ACKR3, SLC2A5, RRAGD, B3GALT6, ENO1, SCARB1, SLC2A3, SULT2B1, KDM3A, TGFBI, DTNA, SAP30, TKTL1, EGFR, HAS1, STC1, PIM1, ADORA2B, NEDD4L, IER3, PGM1, IRS2, JMJD6, PGM2, PFKP, GRHPR, IGFBP1, PGK1, ANXA2, NOCT, BCL2, BRS3, BGN, CAVIN1, DDIT3, IDS, HK2, MAFF, PHKG1, SELENBP1, SDC4, MXI1, PFKFB3, CXCR4, ETS1, LXN, BHLHE40, B4GALNT2, PLAC8, MAP3K1, HMOX1, ANGPTL4, TIPARP, ZNF292, GPI, LOX, CP, F3, HS3ST1, GPC1, TGFB3, SERPINE1, P4HA1, HOXB9, TPST2, PPFIA4, NDST2, PDK3, KLF6, PDGFB, GYS1, CDKN1A, SLC37A4, PNRC1, PYGM, PRDX5, GCK, GALK1, SLC2A1, ISG20, GPC3, S100A4, ALDOC, MT1E, VEGFA, MYH9, GCNT2, SLC25A1, ATP7A, ADM, PFKL, XPNPEP1, PAM, ENO3, COL5A1, TES, KIF5A, HEXA, HK1
